Paper: PMC12496177
Source: Rummagene, which extracts columns of genes from supplementary tables. Genes are given as human symbols even where the study used another organism, and not in the table's order.

Column: main.nxml-Table_2-Gene
Genes (6): HLA-A, HLA-B, HLA-C, HLA-DQA1, HLA-DQB1, HLA-DRB1
